Paper: PMC11491479
Source: Rummagene, which extracts columns of genes from supplementary tables. Genes are given as human symbols even where the study used another organism, and not in the table's order.

Column: 41598_2024_Article_76783.nxml-Table_1-Symbol
Genes (18): ACLY AGT AMIGO2 RAB3B BICC1 SERPINE1 FKBP10 F5 LBP KYNU CARD11 RAI14 NETO2 INHBA LOX GPX8 F2 RNASE3

Column: 41598_2024_Article_76783.nxml-Table_2-Symbol; 41598_2024_Article_76783.nxml-Table_4-Symbol
Genes (5): F5 KYNU SERPINE1 F2 RNASE3
